Paper: PMC9887022
Gene lists read by software from the paper's tables and supplementary files (Rummagene). Names were converted to human gene symbols, whatever the organism studied; row order is not kept.

Column: Table13.XLSX-Sheet1-Gene_Symbols; Table1.xlsx-Sheet1-Gene_Symbols
Caption: Click here for additional data file
Genes (39): C3 LCN2 SMAD2 FN1 EGF TP53 ACE TLR4 NFE2L2 B2M ALB EDN1 MPO LGALS3 IL6 BCL2 VEGFA IGF1 EPO TGFB1 CST3 CLCN5 TGFB2 PKD2 EGFR EPAS1 MTOR IL10 PLG MET TNF HIF1A ICAM1 SPP1 PPARG CD46 PTGS2 TTR TLR2
